Gene lists read by software from the paper's tables and supplementary files (Rummagene). Names were converted to human gene symbols, whatever the organism studied; row order is not kept.

Genes (6): SIRPG, WFS1, CTSH, KLF14, BCL11A, CCR5
Column: dys104.nxml--Gene
Caption: the UK replication cohort (CTSH and 17q21), but not in the smaller Danish cohort (**Table 2**)  Replication of loci showing nominally statistically significant effect differences between sexes in WTCCC1CCR5CTSHCCR7-SMARCE1SIRPGBCL11AWFS1KLF14

Paper: PMC3465768
